Paper: PMC12128960
Source: Rummagene, which extracts columns of genes from supplementary tables. Genes are given as human symbols even where the study used another organism, and not in the table's order.

Column: jciinsight-10-187836-s175.xls-Figure_6-E
Genes (5): APLN, CXCR4, ESM1, FSCN1, PLAUR
